Paper: PMC11906577
Gene lists read by software from the paper's tables and supplementary files (Rummagene). Names were converted to human gene symbols, whatever the organism studied; row order is not kept.

Column: 12032_2025_2653_MOESM2_ESM.xlsx-Sheet1-TableS2_Hallmark_of_OXIDATIVE_PHOSPHORYLATION
Genes (173): ABCB7 ACAA2 ACADM ACADSB ACADVL ACAT1 ACO2 AFG3L2 AIFM1 ALDH6A1 ATP1B1 ATP5F1B ATP5F1C ATP5F1E ATP5MC1 ATP5MC2 ATP5MC3 ATP5ME ATP5MF ATP5MG ATP5PB ATP5PF ATP5PO ATP6AP1 ATP6V0C ATP6V0E1 ATP6V1C1 ATP6V1D ATP6V1E1 ATP6V1G1 ATP6V1H BAX BCKDHA CASP7 COX10 COX11 COX15 COX17 COX4I1 COX5A COX5B COX6A1 COX6B1 COX6C COX7A2 COX7A2L COX7B COX7C COX8A COXFA4 CS CYB5R3 CYCS DLAT DLST ECHS1 ECI1 ETFA ETFB ETFDH FDX1 FH FXN GOT2 GPI GPX4 GRPEL1 HADHA HADHB HCCS HSD17B10 HSPA9 HTRA2 IDH1 IDH2 IDH3B IDH3G IMMT ISCA1 ISCU LDHA LRPPRC MDH1 MDH2 MFN2 MGST3 MRPL11 MRPL15 MRPL34 MRPL35 MRPS11 MRPS12 MRPS15 MRPS22 MRPS30 MTRF1 MTRR MTX2 NDUFA1 NDUFA2 NDUFA3 NDUFA5 NDUFA6 NDUFA7 NDUFA8 NDUFA9 NDUFAB1 NDUFB1 NDUFB2 NDUFB3 NDUFB4 NDUFB5 NDUFB6 NDUFB7 NDUFB8 NDUFC1 NDUFC2 NDUFS1 NDUFS2 NDUFS3 NDUFS4 NDUFS6 NDUFS7 NDUFS8 NDUFV2 NNT NQO2 OAT OGDH OPA1 OXA1L PDHA1 PDHB PDHX PDP1 PHB2 PMPCA POLR2F PRDX3 RHOT1 RHOT2 SDHA SDHB SDHC SDHD SLC25A11 SLC25A12 SLC25A3 SLC25A4 SLC25A5 SLC25A6 SUCLA2 SUCLG1 SUPV3L1 TIMM10 TIMM13 TIMM17A TIMM50 TIMM8B TIMM9 TOMM22 TOMM70 UQCR10 UQCR11 UQCRB UQCRC1 UQCRC2 UQCRFS1 UQCRH UQCRQ VDAC1 VDAC2 VDAC3

Column: 12032_2025_2653_MOESM3_ESM.xlsx-Sheet1-TableS3_Hallmark_of_GLYCOLYSIS
Genes (119): ADORA2B AGL AGRN AK3 ALDH7A1 ALDH9A1 ALDOA ALG1 ANG ANKZF1 ARPP19 AURKA B3GAT3 B3GNT3 B4GALT4 B4GALT7 BPNT1 CACNA1H CASP6 CDK1 CENPA CHPF CHST12 CHST4 CHST6 CITED2 COG2 COPB2 CTH DDIT4 DEPDC1 DSC2 ECD EGFR ENO1 ERO1A FAM162A FKBP4 FUT8 G6PD GAL3ST1 GALK2 GFPT1 GLCE GLRX GMPPA GNE GNPDA1 GOT1 GPC1 GPC3 GUSB HAX1 HDLBP HK2 HMMR HOMER1 HS2ST1 HSPA5 IDH1 IDUA IL13RA1 ISG20 KIF20A KIF2A LDHA LDHC MDH1 MDH2 ME2 MERTK MET MIF MXI1 NANP NASP NDUFV3 NOL3 NSDHL NT5E P4HA2 PAM PAXIP1 PDK3 PFKP PGAM1 PGK1 PGM2 PLOD1 PLOD2 PMM2 POLR3K PPIA PRPS1 PSMC4 PYGL RARS1 RBCK1 RPE SAP30 SDC1 SDC2 SDHC SLC16A3 SLC25A13 SOD1 SOX9 SPAG4 STC2 STMN1 TALDO1 TGFBI TPI1 TPST1 TXN UGP2 VEGFA XYLT2 ZNF292

Column: 12032_2025_2653_MOESM4_ESM.xlsx-Sheet1-TableS4_Hallmark_of_ATP_BIOSYNTHETIC_PROCESS
Genes (67): AK4 ALDOA ATP6V0C ATP6V1A DGUOK DNAJC30 ENO1 FLCN LDHC NDUFA1 NDUFA10 NDUFA11 NDUFA12 NDUFA13 NDUFA2 NDUFA3 NDUFA5 NDUFA6 NDUFA7 NDUFA8 NDUFA9 NDUFAB1 NDUFB1 NDUFB10 NDUFB11 NDUFB2 NDUFB3 NDUFB4 NDUFB5 NDUFB6 NDUFB7 NDUFB8 NDUFB9 NDUFC1 NDUFC2 NDUFS1 NDUFS2 NDUFS3 NDUFS4 NDUFS5 NDUFS6 NDUFS7 NDUFS8 NDUFV1 NDUFV2 NDUFV3 NUDT2 PARP1 PID1 PINK1 PKLR PPARA PPARGC1A PRKAG2 SDHA SDHB SDHC SDHD SLC25A12 SLC25A13 SPHK2 STOML2 TGFB1 TMSB4X UQCC3 VCP VPS9D1

Column: 12032_2025_2653_MOESM5_ESM.xlsx-Sheet1-TableS5_Hallmark_of_ATP_SYNTHESIS_COUPLED_ELECTRO_TRANSPORT
Genes (77): BID CCNB1 CDK1 CHCHD2 COA6 COQ9 COX15 COX4I1 COX5A COX5B COX6A1 COX6B1 COX6C COX7A2 COX7A2L COX7B COX7C COX8A COXFA4 CYC1 CYCS DGUOK DLD DNAJC15 GHITM ISCU NDUFA1 NDUFA10 NDUFA12 NDUFA2 NDUFA3 NDUFA5 NDUFA6 NDUFA7 NDUFA8 NDUFA9 NDUFAB1 NDUFAF1 NDUFB1 NDUFB10 NDUFB2 NDUFB3 NDUFB4 NDUFB5 NDUFB6 NDUFB7 NDUFB8 NDUFB9 NDUFC1 NDUFC2 NDUFS1 NDUFS2 NDUFS3 NDUFS4 NDUFS5 NDUFS6 NDUFS7 NDUFS8 NDUFV1 NDUFV2 NDUFV3 PARK7 PINK1 SDHA SDHAF2 SDHB SDHC SDHD UQCC3 UQCR10 UQCR11 UQCRB UQCRC1 UQCRC2 UQCRFS1 UQCRH UQCRQ
